Gene lists read by software from the paper's tables and supplementary files (Rummagene). Names were converted to human gene symbols, whatever the organism studied; row order is not kept.

Genes (19): AKT1, ALPL, BCAS3, BCO1, CHPT1, CYP4F2, FADS1, G6PC2, MAF, NBPF3, RBP4, RER1, RGS14, SCARB1, SETD7, SLC23A1, SLC23A3, SNRPF, TTR
Column: Data_Sheet_1.docx-2-Nearest_gene
Caption: respectively, specifically inquired information about KSD. Detailed inclusion and exclusion criteria were presented in **Supplementary Figure 1**  Click here for additional data file

Paper: PMC8724258
